Paper: PMC11659964
Gene lists read by software from the paper's tables and supplementary files (Rummagene). Names were converted to human gene symbols, whatever the organism studied; row order is not kept.

Column: nihms-1891822.nxml-Table_1-Mutated_gene
Genes (11): SERPINA1, ABCC6, FBN2, FBN1, ELN, SKI, ATP7A, GLB1, TIMP3, SLC2A10, IDUA
